Paper: PMC4826231
Source: Rummagene, which extracts columns of genes from supplementary tables. Genes are given as human symbols even where the study used another organism, and not in the table's order.

Column: oncotarget-07-4624-s002.xlsx-Sheet1-Gene
Caption: 0 to 53, Supplementary Table 1, including both single nucleotide variants (SNVs) and indels (**Supplementary Table 2**)
Genes (253): PTK6, VIM, CUL3, BRD2, XIRP2, CDKL5, CIC, TACC2, FBXO30, HMGCLL1, RUFY2, ODF4, DAZAP1, KRTAP8-1, RASAL3, TMPRSS11F, AKAP1, KRTAP1-1, NOD2, APOA4, ZNF845, LTA, SIGLEC7, FRAS1, DMXL2, PRSS57, STBD1, COL4A1, UMODL1, ZBTB7A, WFIKKN1, LLGL1, DSCAML1, C3orf62, PYHIN1, SV2A, C16orf96, TJP3, ZNF75D, EIF3A, MYH11, MED24, RIOK2, ZDHHC23, MTA1, EPHA4, GNAQ, ONECUT3, ZNF197, NFKB2, TUBGCP6, RAB11FIP1, CIPC, BLTP1, SLC7A8, SF3B1, MSTN, A2ML1, MUC3A, DLG3, SRPK3, ZNF880, AXIN1, TEP1, LAYN, RELN, FARP2, KRT82, PPP1R37, TRO, TFAP4, CPAMD8, IGF2R, KDM5B, MCM5, SLC9A4, PROK1, XYLB, FANCA, CARF, PDE6D, ADAM18, PER2, CFAP99, DCHS1, OR2Z1, SPAG9, PHF2, PRAG1, ARAP3, RCOR3, ASIC2, HELZ2, EIF4A1, CRYGD, EPAS1, ZFP57, CD300LF, TFDP1, SALL3, POSTN, PREX2, DICER1, OTOL1, NTN1, RASA2, PAPOLG, FCRL1, DNAH17, MBD5, BAP1, UNC13C, SLK, LRRD1, SCCPDH, ESRRB, ASIC1, ABCB9, AGAP3, GNAL, PRUNE2, SSTR4, OS9, SPCS1, NAAA, DSPP, LENG8, ZNF248, GJD4, LRRC14B, SPMIP5, CYLD, MYOF, DNAH8, JAG1, WASHC5, CENPE, PGM3, SMARCC2, CUBN, CCDC88C, PNPLA3, NME4, ZNF783, ITIH4, ZNF3, GPRIN2, C5orf34, GARNL3, SLC35F6, LZTS1, OR4L1, PKHD1L1, TTN, FASN, KDM2B, ENO1, TAS2R39, TTC38, GNA11, MRFAP1L1, DPM3, ADAM8, DIPK1A, THRA, ADAMTS18, ANXA4, DNAH2, PCSK9, TOPAZ1, ZFP28, MYL2, ACACB, KMT2D, C10orf95, GREB1, THEMIS, DNAH10, APBB1, SLIT2, GARIN2, OR2W1, RAVER1, TRIM17, IGSF6, CEP120, GPI, ADAMTS9, SSB, HIVEP2, SPTB, ARHGAP32, CDK5RAP3, KMT2B, TRPM8, MYO16, MYH2, SAMD9, MTF2, PLIN4, FSTL4, SHANK1, KLHL35, PKD1L1, SCARF2, CTDP1, RUNX1T1, HLA-DPA1, LARP4, GLB1, EIF1AX, SSH1, LYST, AMBRA1, HIVEP3, PLCB3, OSBPL11, GPC3, ARVCF, OTOF, PLOD1, ELOVL7, C19orf67, JAK2, SCN4A, RPL5, CASQ2, CCDC25, CLVS1, NDOR1, SDK1, GIMAP2, UTRN, PKD2L1, TXLNB, DOCK2, POLE, NYAP1, NKTR, PLCB4, CRYBG2, BRD4, MBLAC1, AANAT, TCHH, CNTN1, COL1A2, SND1, SHD, CACHD1, INVS, PNCK, SLX4

Column: oncotarget-07-4624-s003.xlsx-Sheet1-Gene
Caption: We detected a total of 297 SVs in the 1**4**
Genes (113): MYO15B, CRPPA, RIMS2, DST, UBE2D3, PAPSS2, WBP1L, ZNF490, NRDC, FXYD5, CREG2, ACYP2, METAP1D, CEP170, DGKI, ADNP2, SORCS2, TIMM50, LRRTM4, MIER2, MOK, PKHD1, PRKN, GNB1L, JADE2, TEX11, PLEKHB2, ANKS1B, LINGO1, ALOXE3, CEP295, CMTR1, PDGFD, FSTL1, DYNC2I2, DNAJB13, TMEM131, CRYZ, PRTFDC1, BCAS3, AGPS, CBFA2T2, GNAL, GLG1, PDE4A, INPP5A, DAB1, CCDC170, WASF3, SIGLEC15, ITPR2, KDM4A, SREBF1, FAM227A, SH2B3, STK3, DET1, COPE, EXT2, ARSB, SEMA3E, GPC4, CTSH, SEL1L2, ZNF81, TLL1, UNK, SNCA, LIN52, FZD3, BCLAF1, KLHL31, REG3A, RGS20, PRMT3, NEMF, AGO1, ALDH16A1, KDM4C, NME7, ASAP2, ESYT2, CFAP206, CTNND2, VPS13B, AFF3, CARMIL1, NRXN3, ZFAND3, KLHL32, SLC39A12, CLEC1A, LIN7A, C2orf80, NCKAP5, ADAMTS19, SUSD1, CNTN5, GSPT1, WNK4, DNAH9, OXR1, VWA3B, NAV3, BAP1, THEMIS, ANO2, FSIP2, LAMB3, NBEA, KCNB2, FAM135B, CGNL1

Column: oncotarget-07-4624-s003.xlsx-Sheet1-Gene_1
Caption: We detected a total of 297 SVs in the 1**4**
Genes (111): CFAP206, PXDNL, ASAP2, SH2B3, TDRD5, PRTFDC1, SORCS2, GFRAL, METAP1D, BCLAF1, TMEM135, CMTR1, PDSS2, TMEM131, BCAS3, HMBOX1, DGKI, TIMM50, PRKN, PAPSS2, UNK, IARS2, ACYP2, SIGLEC15, LAMB3, CTHRC1, PHACTR4, LINGO1, KIF13A, DNAJB13, SREBF1, ABCC4, PKHD1, FSIP2, DNAH9, PHKA1, SDK1, KDM4A, TMTC1, PER1, ZFAND3, MTRF1, DAB1, ALDH16A1, THEMIS, CCDC170, PDGFD, RGS20, RIMS2, PRMT3, NME7, ZNF490, STK3, BAP1, NEMF, UBE2D3, OXR1, ANO2, PLEKHB2, CEP295, CDK14, SLC39A12, THSD7A, AFF3, SPATA13, VPS13B, CTNND2, ITPR2, MOK, CARMIL1, MIER2, SEMA3E, OBI1, GNAL, DST, VPS50, ANKS1B, GPC4, HSD17B3, NRDC, CWF19L2, CRPPA, KIAA1549L, FAM227A, MYO15B, KCNB2, TSNAXIP1, FMNL2, REG3G, PFKFB3, DRC11, NOX4, CBFA2T2, INPP5A, CTSH, PDE4A, DYNC2I2, PARD6G, NAV3, STON1-GTF2A1L, TRANK1, GNB1L, CREG2, SPECC1, ESYT2, CDH13, AGO1, FGF2, ENPP3, F13A1, NBEA
